Paper: PMC6060795
Source: Rummagene, which extracts columns of genes from supplementary tables. Genes are given as human symbols even where the study used another organism, and not in the table's order.

Column: 296_2018_4063_MOESM1_ESM.docx-0-; 296_2018_4063_MOESM1_ESM.docx-0-2; 296_2018_Article_4063.nxml--Unnamed_0
Caption: Supplementary material 1 (DOCX 21 KB)
Genes (10): CCL5, EGF, IL10, IL17A, IL18, IL2, IL3, IL4, IL6, TNFSF13B
